Paper: PMC8421413
Gene lists read by software from the paper's tables and supplementary files (Rummagene). Names were converted to human gene symbols, whatever the organism studied; row order is not kept.

Column: 41467_2021_25563_MOESM4_ESM.xlsx-Fig_S1-Unnamed_1; 41467_2021_25563_MOESM4_ESM.xlsx-Fig_S1-Unnamed_8
Genes (26): LAT2 SIT1 SLC1A1 SLC1A2 SLC1A3 SLC1A4 SLC1A5 SLC1A6 SLC1A7 SLC36A2 SLC36A3 SLC36A4 SLC38A1 SLC38A2 SLC38A3 SLC38A4 SLC38A5 SLC43A2 SLC6A16 SLC6A17 SLC6A19 SLC6A7 SLC7A11 SLC7A3 SLC7A4 SLC7A6

Column: 41467_2021_25563_MOESM4_ESM.xlsx-Fig_S1-Unnamed_2; 41467_2021_25563_MOESM4_ESM.xlsx-Fig_S1-Unnamed_9; 41467_2021_25563_MOESM4_ESM.xlsx-Fig_S1-Unnamed_22; 41467_2021_25563_MOESM4_ESM.xlsx-Fig_S1-Unnamed_29
Genes (41): SLC16A10 SLC1A1 SLC1A2 SLC1A3 SLC1A4 SLC1A5 SLC1A6 SLC1A7 SLC36A1 SLC36A2 SLC36A3 SLC36A4 SLC38A1 SLC38A2 SLC38A3 SLC38A4 SLC38A5 SLC3A1 SLC3A2 SLC43A1 SLC43A2 SLC6A14 SLC6A15 SLC6A16 SLC6A17 SLC6A19 SLC6A20 SLC6A5 SLC6A7 SLC6A9 SLC7A1 SLC7A10 SLC7A11 SLC7A2 SLC7A3 SLC7A4 SLC7A5 SLC7A6 SLC7A7 SLC7A8 SLC7A9

Column: 41467_2021_25563_MOESM4_ESM.xlsx-Fig_S1-Unnamed_21; 41467_2021_25563_MOESM4_ESM.xlsx-Fig_S1-Unnamed_28
Genes (25): LAT2 SIT1 SLC1A1 SLC1A2 SLC1A3 SLC1A4 SLC1A5 SLC1A6 SLC1A7 SLC36A2 SLC36A3 SLC36A4 SLC38A1 SLC38A2 SLC38A3 SLC38A4 SLC38A5 SLC43A2 SLC6A16 SLC6A17 SLC6A19 SLC6A7 SLC7A11 SLC7A3 SLC7A4
